Paper: PMC8281057
Source: Rummagene, which extracts columns of genes from supplementary tables. Genes are given as human symbols even where the study used another organism, and not in the table's order.

Column: fgene-12-658323.nxml--Target_name; Table_1.XLSX-Sheet1-Convergent_functional_genomic_CFG_ranking_for_target_genes
Caption: mRNA expression was calculated using the ΔΔCT method. Primers were as described in the **Table 1**  Primer informationβ-ActinABCA2CREBRFCD72CETN2KCNG1NDUFA2RPL36AL
Genes (7): NDUFA2, RPL36AL, CREBRF, CETN2, KCNG1, CD72, ABCA2
